Paper: PMC12070238
Gene lists read by software from the paper's tables and supplementary files (Rummagene). Names were converted to human gene symbols, whatever the organism studied; row order is not kept.

Column: jamanetwopen-e259119-s001.pdf-3-Gene; jamanetwopen-e259119-s001.pdf-6-Unnamed_0
Genes (45): ABL1, AKT1, ALK, AR, ATM, BARD1, BRAF, BRCA1, BRCA2, BRIP1, CDK12, CDKN2A, CHEK1, CHEK2, EGFR, ERBB2, FANCA, FANCL, FGFR2, FGFR3, IDH1, KIT, MLH1, MSH2, MSH6, NBN, NTRK1, NTRK2, NTRK3, PALB2, PDGFRA, PIK3CA, PMS2, PTEN, RAD51, RAD51B, RAD51C, RAD51D, RAD54L, RB1, RET, ROS1, SPOP, TMPRSS2, TP53

Column: jamanetwopen-e259119-s001.pdf-4-Targets
Genes (5): CDK12, MLH1, MSH2, MSH6, PMS2

Column: jamanetwopen-e259119-s001.pdf-4-Pathway_2
Genes (16): ATM, BARD1, BRCA1, BRCA2, BRIP1, CHEK1, CHEK2, FANCA, FANCL, NBN, PALB2, RAD51, RAD51B, RAD51C, RAD51D, RAD54L

Column: jamanetwopen-e259119-s001.pdf-4-Targets_1
Genes (15): ABL1, ALK, BRAF, EGFR, ERBB2, FGFR2, FGFR3, IDH1, KIT, NTRK1, NTRK2, NTRK3, PDGFRA, RET, ROS1

Column: jamanetwopen-e259119-s001.pdf-4-PARP
Genes (14): ATM, BARD1, BRCA1, BRCA2, BRIP1, CDK12, CHEK1, CHEK2, FANCL, PALB2, RAD51B, RAD51C, RAD51D, RAD54L

Column: jamanetwopen-e259119-s001.pdf-7-ABL1
Genes (44): AKT1, ALK, AR, ATM, BARD1, BRAF, BRCA1, BRCA2, BRIP1, CDK12, CDKN2A, CHEK1, CHEK2, EGFR, ERBB2, FANCA, FANCL, FGFR2, FGFR3, IDH1, KIT, MLH1, MSH2, MSH6, NBN, NTRK1, NTRK2, NTRK3, PALB2, PDGFRA, PIK3CA, PMS2, PTEN, RAD51, RAD51B, RAD51C, RAD51D, RAD54L, RB1, RET, ROS1, SPOP, TMPRSS2, TP53

Column: jamanetwopen-e259119-s001.pdf-10-Unnamed_0; jamanetwopen-e259119-s001.pdf-11-Unnamed_0
Genes (10): BRCA2, CDK12, CDKN2A, CHEK2, PIK3CA, PMS2, PTEN, SPOP, TMPRSS2, TP53
